Source: Rummagene, which extracts columns of genes from supplementary tables. Genes are given as human symbols even where the study used another organism, and not in the table's order.

Genes (6): COL4A1, COL4A2, COL4A3, COL4A4, COL4A5, COL4A6
Column: iovs-58-07-22_s01.xlsx-S2_Table-Supplemental_Table_2_Description_of_antibodies_used_for_IHC_imaging_of_type_IV_collagens
Caption: that include guttae, bands, vesicular-appearing lesions, and grayish opacification in one or both eyes (**Supplementary Table S1**)  Click here for additional data file

Genes (8): CREBBP, DR1, EP300, ERBB2, ESRP2, PNN, RAB7A, ZEB1
Column: iovs-58-07-22_s01.xlsx-S3_Table-Supplementary_Table_3_List_of_primers_used_for_qPCR_validation_of_RNAseq_data_of_select_genes
Caption: that include guttae, bands, vesicular-appearing lesions, and grayish opacification in one or both eyes (**Supplementary Table S1**)  Click here for additional data file

Genes (6): CA10, CRB2, EPHB1, GPR158, MGAT3, PPP1R1B
Column: iovs-58-07-22_s01.xlsx-S4_Table-Supplemental_Table_4_List_of_the_six_overlapping_evHCEnC_specific_genes_not_expressed_RPKM_0_1_in_PPCD_ex_vivo_corneal_endothelial_cells
Caption: that include guttae, bands, vesicular-appearing lesions, and grayish opacification in one or both eyes (**Supplementary Table S1**)  Click here for additional data file

Paper: PMC5488878
